Paper: PMC12477164
Gene lists read by software from the paper's tables and supplementary files (Rummagene). Names were converted to human gene symbols, whatever the organism studied; row order is not kept.

Column: Table1.xlsx-S1-Protein_name
Genes (18): FRK PDGFRA BRAF FGFR2 PDGFRB DDR2 EPHA2 ABL1 FLT1 RAF1 FGFR1 RET KDR FLT4 TEK MAPK11 NTRK1 KIT

Column: Table1.xlsx-S2-Effector_protein_name
Genes (227): IL6 SLC2A1 HSPA1B IGF1 VIM AXIN1 IL33R MUC2 REST FLT4 MAPK1 HIF1A FOXM1 CCND2 STAT3 FBXW7 TLR4 JAK2 TNFRSF18 CCL21 CSF1 IGFBP7 IL10 SIAH2 THBS1 TWIST1 PGF MMP9 LGR5 CTNNB1 SDC1 AKT2 FGF7 BAX ANGPT4 DPPA2 CTSB NT5E LEF1 LDHA KRAS TEK CLDN2 VEGFB CCL28 FOXC2 TNFRSF4 MTOR LAG3 CD70 IL33 HK1 JAK3 TRPV3 MAPK12 TP53 CXCR5 RELB SIRT1 AKT3 NOTCH1 MMP26 KIT GJB2 TGFBR2 HGF E2F4 PTGS2 BUB1B FAS STYK1 RASA1 CD40 SP3 CRHR2 ADHFE1 EBI3 CRHR1 HK2 AMER1 BRAF CXCR4 CCNB1 TLE3 TFF3 FOS MMP13 MMP2 PDGFRA MMP7 RHOA GLI1 DCLK1 NTN1 PLK1 ANGPT1 CXCL14 TSC2 MYC SOCS3 SNAI1 HMGA2 DLL4 NFKB1 CDK8 XBP1 TNF CCL22 IGF1R MCL1 SOS1 IMP3 VEGFA TIE1 PKM ACVR2A ING4 TGFB1 TRPC6 GREM1 SLC6A8 FGF2 TRAF6 SOX2 SOS2 SIRT4 ANGPT2 SNAI2 ATF3 TIMP3 TMSB4X VEGFC IDO1 TRPV4 CD163 MGMT PHGDH ENC1 SIRT2 FASN CCL2 PLAU AKT1 BIRC5 CCN2 VEGFD DLL1 KDR SMAD4 PTEN SMAD2 BCL2L1 CDH1 CLDN1 BCL2 CXCR3 EGF APLN TIMP2 SIRT6 SMAD3 CASP8 CCL17 FOXQ1 EGFR MAP2K1 TRPV5 CD68 GPT2 GSK3B MSH3 TWIST2 ATF4 SLC16A3 APC WNT5A LAMC2 FN1 AXIN2 SIRT5 NOTCH4 BDKRB2 NEBL STK11 STAT5B JUN TAP2 CCND1 PDPK1 MAPK3 GRB2 CDC27 MIER3 EZR FGFBP1 PIK3R3 CHM GJA1 ESAM PLAUR MET HMGB1 IRS1 TRPM4 MACC1 SSH3 FGFR1 PBX3 POU5F1 SIRT3 TSC1 TCF7L2 FAT1 PEBP1 CKB ERN1 FASLG MMP14 RAC1 IL6ST CHI3L1 IGF2 STAT5A REG4 TIMP4 ASCL2 SREBF1

Column: Table1.xlsx-S8-Protein_name
Genes (213): IL2RA TLR4 COPB2 LPAR2 HSP90AA1 MUC3A DNMT3A POLE3 IL26 POLD3 DAXX CALM1 REST OXT EBAG9 KLF5 CDK5 CASR HK1 GRIA4 TRAF5 ITGB8 RAD51 PRKAB1 LGALS3 NGF NOTCH2NLA POLD4 IKBKB KDM4B MEMO1 PRMT2 CD1D IFNA5 SLC6A3 TXNIP IL6ST AGRN TFAP2A CYP7A1 CDH2 KCNJ2 CD28 HP HSPA8 SKP1 TLR2 GFRA4 MCL1 LHCGR AKT2 WT1 PHB1 RPLP0 NEDD4 CDH1 PARP4 TPT1 SIRT2 IFNA6 NAT1 POLE DVL1 FGF3 RIPK1 IL33 BLK SDC1 PCLAF NR1H3 IL13 DCC DNMT1 EPN1 GRB7 DKK4 ITGA2 TNFRSF21 CDC37 TOPBP1 EIF2AK1 FGG NRP1 MYB EPO GRB10 CYP3A4 HSF1 ABCG2 TBXA2R KRT17 FYN KCTD6 RACK1 CALB1 THBS1 TRAF3 ITGB4 ITGB5 HLA-DQA1 IFNA21 MEN1 EPHB1 MAML2 DPYSL2 FBP1 CAV2 POLD1 CALM2 RIPK2 KCNK2 RUNX3 PTPN12 CNTF FOXC2 CCNE1 GSK3B APC DVL3 AP2S1 ITGA9 IGFBP3 DDIT3 PARP1 KRT38 F8 EDNRA VAPA PTCD3 RAPGEF4 KRT31 IL10 SH3KBP1 S100A8 POLE2 HSPA1B RANBP9 YWHAE CCL3 IFNA10 POLD2 DAB2IP GSKIP MUC5B CCN2 ARHGEF7 COPS5 NSMAF NCOA2 HSD3B1 GATA3 MARK3 GLS PODXL CSF2 PTH ADRA2B TYROBP TLR10 CCL21 IFNA7 IL18 PDGFB BTRC MAPKAP1 KCNJ12 NTRK3 KCNJ14 DPYSL4 MAP1LC3B FAS TG TGFB1I1 TAX1BP1 TRAF1 STYK1 SOX2 SPP1 ERLIN2 CSNK2A1 CASP10 RTN3 ITGB6 SIRT1 PAQR3 F2RL2 ROR1 SYK RBCK1 TP73 NRIP1 ANGPT1 TRADD SUMO1 FANCD2 SLC3A2 CFLAR HGS C1QBP MGMT TJP1 DVL2 KCNJ4 FN1 HRH1 FCGR1A TFAP2C CYP27A1 TRIM24 ITGA1 IL3 AP2A1 POLE4

Column: Table1.xlsx-S10-Protein_name
Genes (171): SUCLG2 OGG1 NCKAP1 PDE4B PCLO RNF220 COL4A5 FAP ZSWIM8 CDC25B PTPRO PAN2 TCFL5 NUP107 SESN1 UBA6 TYMP KIAA0930 PDE1B MARK3 RO60 TRIO MDH2 RUNX1 SBF1 FLII PTPRD B4GALT6 WIPF1 PYROXD1 CSF1 WEE1 NCF1 PRG2 SHB DCAF8 KLK2 ACACA MOB1A CSPP1 REC8 KLHL24 PDHX CXCR4 JAM2 PSMD10 RBCK1 SLC3A1 KPNB1 SIPA1L1 YWHAZ BNIP3L RAB5B RIF1 GCFC2 DPYD LLGL2 FBXL7 PHYH CUTA GAPVD1 BUB1 ITGB7 DOCK2 ACTL6A HSF1 SGK2 ERCC8 TNPO2 SNX5 CPAP LAT SMARCE1 PLOD2 MYD88 AMT CHORDC1 SPHK1 AASDHPPT CANX MED16 CENPE POU2F3 MRM1 SIM2 AKAP13 ATP2A1 AOPEP APPL2 FBXO3 LCK LARS1 PPEF1 CLINT1 PEG10 PSMD12 RBBP6 SYN2 ATP6V1H STRN4 UGP2 VANGL1 BMP1 SIK3 MLXIPL OAZ2 PRPF40A CABP1 SPTA1 U2AF1 INTS3 PTPN3 CNOT2 IL17RC FOSL2 GFPT1 TOP3B CDK13 APBB1IP TRAK2 SEPTIN2 GTF2I RAD51D KHDRBS3 DHFR RHOT2 SLC1A4 CENPI SIDT1 PUS7L GINS4 FST IGFALS RPS6KB2 CSTF3 PIN4 TNNI3K SLC25A11 LHCGR NUP54 CCT2 ATG13 WBP4 ELP6 CCT4 NIPBL USP7 MAP3K5 SRSF3 COG2 MAL ENTR1 SREBF1 AGL LZTFL1 MPL CAST RNF10 ITGAL EDC4 ZGPAT EYA2 OTUD4 KLHL12 TGFBR3 WSB1 HOOK2 PPP6R3 RNF14 SPTBN4 ACADSB

Column: Table1.xlsx-S12-Protein_name
Genes (211): CTNNA1 KCNJ14 HRK PRKAG2 DLL4 IL10 CDH1 KCNJ4 PTGDR2 TNK2 PTH GLMN RASGRF1 C1QBP CTSL COL4A2 TUBA4A TNF PRKAG3 THBS1 GRIN3B BMAL1 TAF1A CHAC1 ISG15 TJP1 NUPR1 STK11 KLK4 PHB2 SIRT2 LYN BMF PYGL EIF2AK1 RAG2 ADAMTS5 E2F6 AXIN1 ACSL1 NID1 EPN1 PLK1 FGFBP1 KISS1 HNRNPK FLT3LG FN1 NR2F2 RARG SELL PTEN MUC5B GCGR TRIB3 MAP1LC3B CLOCK DVL1 FOXC2 CSF2 LIPC TP63 HCK MAPKAP1 CNTF GRIA1 PTCD3 DDIT3 RPS4X CLDN3 CAMK2D KHSRP GSKIP IRF1 ATM IFNA2 ADRA1B TERF1 GRAP2 GAD1 DOK1 CYP27A1 UNC93B1 DKK4 F11R NEDD4 SPP1 GABARAPL2 EIF2AK2 NSMAF S100A2 BNIP2 TNFRSF21 PROCR CYLD RHOB CHRM3 TRH MED23 INSIG1 EPO BCL6 TRPC1 RORA CXCL10 SC5D LTBP1 ERLIN2 SLC6A3 IL33 COMT STUB1 HMGA2 BCL11A PRKCQ HMGA1 TRAF5 KCNJ2 NCAM1 ESRRG XPC PARP1 REST CDKN1B YWHAE CCAR2 IRGM TPT1 AKR1C2 KCNJ12 INS RBCK1 GRIN3A NTS FAS TCF4 XPO1 FGF21 TXNIP RASGRF2 NCOA6 TUBB HDAC3 RAPGEF4 GAS2 AQP7 ACAN EIF2AK3 IGFBP3 FBP1 HNRNPA2B1 NPM1 HOXA10 ANGPT1 FGR CCN2 TLR7 PODXL HSF1 KRT31 CACNA1B PRKAB2 CD163 CARD11 CFH FGF19 KDM1A AKT1 PRKAA1 CACNA1I MARK3 CYP3A4 CALB1 HSD3B1 CRH KRT40 CD82 NR1H2 DVL3 CALM1 LDLR GABARAPL1 ATP2B1 TOPBP1 ROR1 PPP5C MTNR1B CYP2C9 SNCA BTRC CDH5 ADCYAP1 ELANE DDB2 AREG TBP IRF9 AP2A1 HOMER2 SIRT1 KLF4 PRKAG1 DVL2 FAF1 HSPA8 SLC2A4 CCN3 CLDN7 ARNT KLRK1 PHB1

Column: Table1.xlsx-S13-Protein_name
Genes (78): ITGBL1 MACROH2A1 KCNMA1 RENBP PLPP2 RNF111 BNIP3L SLBP RAB5C COL4A5 MAPK11 OBSL1 GPC1 IDH3A CNOT9 NR3C1 NUAK1 SERPINE1 PKMYT1 MLX PBXIP1 DMD NTRK2 MAP1A VCL ALDH4A1 NME1 ACADSB KANK2 CSF1 CIRBP NCAM1 CCNE1 PDSS1 RAB8A ARFIP2 USP10 VCAN KARS1 XPNPEP3 LSP1 PHF1 SMARCA1 KTN1 PCID2 ARHGAP22 PTPRO ZBTB16 PDLIM3 SYT5 HSPA8 CDK2 IST1 BMAL1 PLK4 MAD2L1 ARNT2 FOXM1 DNALI1 FYCO1 ATP1B3 SP100 KIF2C PID1 PAK3 KIF24 GGT5 COL2A1 OPTN TFDP1 ACAT2 GRIK5 UBE3C FLT1 UBE2E1 IGFBP3 PPP1R8 LRRC41

Column: Table1.xlsx-S14-Protein_name
Genes (158): PRG2 ATG13 MPL RHOT2 SLC3A1 SREBF1 ACACA MARK3 UBA6 FBXL7 CDC25B B4GALT6 PPP6R3 CENPI KLHL12 TGFBR3 BMP1 TOP3B CUTA PHYH INTS3 RBCK1 OAZ2 KLHL24 RAB5B SIM2 SEPTIN2 SPHK1 CCT4 PRPF40A NCKAP1 VANGL1 WIPF1 LAT FBXO3 AOPEP AASDHPPT CHORDC1 FAP ACADSB RNF10 CABP1 YWHAZ FST PTPN3 SLC25A11 AKAP13 PEG10 CLINT1 GTF2I CSTF3 RAD51D KIAA0930 STRN4 APPL2 SNX5 HOOK2 FLII CCT2 HSF1 MOB1A ENTR1 WBP4 NCF1 LHCGR KLK2 ITGB7 PAN2 PIN4 SUCLG2 CENPE IGFALS CSF1 NUP107 ZGPAT GFPT1 PPEF1 KHDRBS3 MAP3K5 CDK13 REC8 SIDT1 ZSWIM8 PDE1B COL4A5 GAPVD1 POU2F3 LARS1 DHFR ELP6 UGP2 MYD88 SYN2 MDH2 TRIO TNNI3K TNPO2 MED16 WEE1 PUS7L ERCC8 PTPRD RO60 ATP6V1H LZTFL1 FOSL2 NUP54 EYA2 DCAF8 CPAP GCFC2 PDE4B BUB1 SLC1A4 CNOT2 RNF14 U2AF1 SIK3 CAST KPNB1 OTUD4 SGK2 SESN1 DOCK2 JAM2 RUNX1 PTPRO CXCR4 WSB1 ACTL6A CANX PYROXD1 RNF220 RIF1 SMARCE1 SRSF3 PCLO LLGL2 SPTA1 ATP2A1 OGG1 SPTBN4 BNIP3L PLOD2 DPYD GINS4 PSMD12 AMT SIPA1L1 CSPP1 RPS6KB2 TCFL5 TYMP IL17RC RBBP6 USP7 ITGAL TRAK2
